Source: Rummagene, which extracts columns of genes from supplementary tables. Genes are given as human symbols even where the study used another organism, and not in the table's order.

Genes (17): BGLAP, CDK2, CDKN1A, CFD, COL2A1, DKK1, FABP4, MMP13, NCAM1, NKX3-2, OMD, PPARG, RUNX2, SOX9, TP53, VEGFA, WNT5A
Column: pone.0074799.s002.docx-0-Gene
Caption: to the control siRNAs after normalization to GAPDH expression. Primer sequences are listed in **Table S2**  List of primers used in the study.(DOCX)  Click here for additional data file

Paper: PMC3788782
